Paper: PMC12714587
Gene lists read by software from the paper's tables and supplementary files (Rummagene). Names were converted to human gene symbols, whatever the organism studied; row order is not kept.

Column: FSN3-13-e71223-s003.docx-0-Genes
Genes (19): ABCA6 AK8 C11orf97 CDC20B CPLX3 GLOD5 HK3 HMCN2 LYNX1 MMP13 NR4A1 PACRG PAQR7 PSTPIP2 RFK SFTPD SLURP2 SPA17 TINAGL1
